Paper: PMC4030864
Source: Rummagene, which extracts columns of genes from supplementary tables. Genes are given as human symbols even where the study used another organism, and not in the table's order.

Column: biomolecules-02-00524.nxml--DNA_repair_mechanism
Genes (9): NABP2 DMC1 NSMCE2 POLD3 BRIP1 TOPBP1 BRCA2 SLX1B INIP
